Paper: PMC7677382
Source: Rummagene, which extracts columns of genes from supplementary tables. Genes are given as human symbols even where the study used another organism, and not in the table's order.

Column: 41598_2020_77359_MOESM1_ESM.docx-0-Genes
Caption: gene mRNA abundance. Primer sequences used in this experiment are listed in Supplementary Table **S1**  Supplementary Table S1
Genes (22): ATG5 ATG7 BAD BCL2L1 BMP15 CASP3 CAT CCNB1 CDX2 CTSB DNMT3A GAPDH GDF9 GPX4 LAMP2 MAP1LC3A PCNA POU5F1 SIRT1 SOD1 SOD2 ZAR1
